Paper: PMC11853264
Source: Rummagene, which extracts columns of genes from supplementary tables. Genes are given as human symbols even where the study used another organism, and not in the table's order.

Column: cells-14-00278.nxml-Table_3-Genes
Genes (8): ALOX15, CALM2, DOT1L, FABP4, FDX1, FKBP3, LOXL2, NOS2
